Gene lists read by software from the paper's tables and supplementary files (Rummagene). Names were converted to human gene symbols, whatever the organism studied; row order is not kept.

Genes (5): UCP1 TMEM26 CIDEA PRDM16 TNFRSF9
Column: main.nxml-Table_I-PVAT

Genes (12): CCL3 CD163 CD68 EREG CXCL8 IL10 CCL22 FCER2 AREG TNF IL1B MRC1
Column: main.nxml-Table_I-Macrophages

Paper: PMC11985068
